Source: Rummagene, which extracts columns of genes from supplementary tables. Genes are given as human symbols even where the study used another organism, and not in the table's order.

Genes (6): FGF1, FGF21, FGF19, FGF10, FGF2, FGF7
Column: tkac005.nxml--Unnamed_0
Caption: therapeutics, which activate FGFRs to enhance the effects of both proliferation-promoting and metabolic FGFs (**Table 2**)  Selected list of FGF-based therapies for various diseasesFGF1FGF2FGF7FGF10rhFGF18FGF19FGF21

Paper: PMC8946634
